Paper: PMC13591549
Source: Rummagene, which extracts columns of genes from supplementary tables. Genes are given as human symbols even where the study used another organism, and not in the table's order.

Column: v1.xml-Table_6-LASSO
Genes (9): ABHD12, ACSL4, ATF3, CBR1, CBS, MUC1, NOS2, RARRES2, SLC7A11

Column: v1.xml-Table_6-RF; v1.xml-Table_6-Unnamed_4
Genes (25): ABHD12, ACSL1, ACSL4, AMN, ATF3, CBR1, CBS, CP, CREB5, DUOX2, IL6, LCN2, LPCAT3, MUC1, NCF2, NOS2, PCK2, PTGS2, RARRES2, RBMS1, SLC2A3, SLC7A11, SLC7A5, TRIB2, WWTR1
